Gene lists read by software from the paper's tables and supplementary files (Rummagene). Names were converted to human gene symbols, whatever the organism studied; row order is not kept.

Genes (98): CREB3, HSPB3, MAP1B, HSPA6, SLC3A2, PLSCR1, MBD3, STX1A, TBC1D17, LRP6, AGT, CD63, SMAD3, OPTN, ARF1, BTG2, CTBP1, SRSF3, GOLGA3, ITGB4, SRGAP2, ACD, HLA-C, NCOA6, ATXN1, DAPK3, ITSN2, KRT20, BECN1, TADA2A, CEP55, SDCBP2, NXF1, SMAD1, THRB, EXOSC10, ACTN2, TRIP6, BMP4, POLR2G, LYST, MYBPC2, STAU1, PABPC1, BAG6, STK24, TRIP10, NCOA3, TGM2, MAPT, BIRC6, PTGES3, LMNA, MCL1, WDR5, KHDRBS1, WWP1, PRPF40A, CDC6, SNCG, SYT1, TLR3, SREBF1, NOTCH1, MDFI, APEX1, SMAD4, WRAP73, TMED2, ARHGEF11, CRKL, LNX2, CFL1, NMI, RANBP9, PARD6A, STXBP1, BCL10, SIRT2, RPA2, BRF2, UBE2G2, MAPK6, CCNB2, EXOSC5, VCPIP1, TOB1, CALM1, GRB2, RPL35, UBE2U, DPP4, PLCB3, COL6A2, HOXA13, PSME3, ORC3, TAF10
Column: Table1.xlsx-Table_S4-Table_S4_98_genes_significantly_associated_with_the_common_factor_at_sub-network_level
Caption: Click here for additional data file

Genes (26): DPP4, SREBF1, TLR3, SMAD3, BAG6, MCL1, NOTCH1, CALM1, COL6A2, TGM2, NCOA3, SIRT2, KRT20, MAPK6, LMNA, MAPT, HLA-C, CRKL, CFL1, SMAD4, THRB, PSME3, SYT1, APEX1, DAPK3, AGT
Column: Table1.xlsx-Table_S5-Table_S5_Gene-drug_interactions_identified_among_98_genes_significantly_assoicated_with_the_common_factor
Caption: Click here for additional data file

Paper: PMC10028147
